Paper: PMC12896182
Source: Rummagene, which extracts columns of genes from supplementary tables. Genes are given as human symbols even where the study used another organism, and not in the table's order.

Column: 12931_2025_3469_MOESM1_ESM.docx-0-Gene
Genes (6): RTEL1, ACD, TERT, ZCCHC8, POT1, PARN
